Source: Rummagene, which extracts columns of genes from supplementary tables. Genes are given as human symbols even where the study used another organism, and not in the table's order.

Genes (23): CENPN, FOXO3, TELO2, SPRY2, ACACB, CEP192, PPP2R2A, TRPA1, MAPK6, NDRG3, ACTB, TP53, IKBKB, AKT1, ATF4, ADRB2, EPOR, POLR2A, FLNA, THRA, PKM, PDE4D, EEF2K
Column: elife-46490.nxml--Substrate; elife-46490-table2-data1.xlsx-Table_1-Unnamed_1; elife-46490-table1-data2.xlsx-Table_1-Unnamed_1
Caption: ACACBACTBADRB2AKT1ATF4CENPNCEP192EEF2KEPORFLNAFOXO3IKBKBMAPK6NDRG3PDE4DPKMPPP2R2ASPRY2TELO2THRATP53TRPA13xFLAG-tagged ORFPHD3 (EGLN3)PHD2 (EGLN1)PHD1 (EGLN2)Assorted peptides1-Step Human Coupled IVT kitPEAKS Studio

Genes (16): CENPN, PPP2R2A, TP53, FOXO3, ACACB, NDRG3, FLNA, PDE4D, TELO2, PKM, ACTB, ADRB2, SPRY2, THRA, AKT1, EEF2K
Column: elife-46490.nxml--Unnamed_0; elife-46490-table3-data2.xlsx-3_C_b_Merged_and_Remodelled_Pub-Unnamed_1

Genes (22): EEF2K, AKT1, ACTB, ATF4, TRPA1, IKBKB, FOXO3, FLNA, MAPK6, NDRG3, TP53, ADRB2, PKM, CEP192, PPP2R2A, CENPN, SPRY2, EPOR, THRA, PDE4D, ACACB, TELO2
Column: elife-46490.nxml--Designation

Genes (22): FOXO3, PKM, AKT1, TRPA1, EPOR, ADRB2, ATF4, SPRY2, EEF2K, POLR2A, PDE4D, CEP192, NDRG3, PPP2R2A, TELO2, THRA, FLNA, TP53, IKBKB, ACTB, ACACB, MAPK6
Column: elife-46490-table2-data1.xlsx-Replicate-Unnamed_1; elife-46490-table1-data2.xlsx-Replicate-Unnamed_1
Caption: prolyl residue in unhydroxylated (prolyl) and trans C-4 hydroxylated (4(R)-hydroxyprolyl) forms. These peptide standards (**Table 2—source data 1.**)  Peptide standards employed in IVTT hydroxylation assays.The table lists synthetic peptide sequences corresponding to unoxidised and hydroxylated variants (column 3) of protease-digested peptides assigned and quantified in IVTT hydroxylation assays. Equimolar injections of the indicated peptide variants were used for comparison of detection efficiency (column 4) and chromatographic elution time (column 5) by LC-MSMS analysis. References to the primary XIC data are indicated in column 6

Genes (22): PPP2R2A, ACTB, THRA, CEP192, FOXO3, EEF2K, IKBKB, CENPN, PKM, ATF4, FLNA, PDE4D, ADRB2, EPOR, POLR2A, TRPA1, NDRG3, MAPK6, TELO2, SPRY2, TP53, ACACB
Column: elife-46490-table1-data2.xlsx-Table_1_source_data_2-Unnamed_1
Caption: HIF-α prolyl hydroxylation sites from different metazoan species and the reported non-HIF human substrates (**Table 1—source data 2.**)  Secondary structure comparison of HIF and non-HIF PHD substrates using crystallographic data and PSIPRED prediction software.The secondary structures of metazoan HIF-α (upper panel) and reported non-HIF PHD substrates (human; lower panel) were predicted by PSIPRED (Jones, 1999) and, where possible, referenced to crystallographic data from the protein data bank (PDB). Predicted structural elements are defined as alpha-helical (red), beta-strand (blue), or coiled/no secondary structure (uncoloured). Note, PSIPRED does not define detailed secondary structures, such as bends/turns (green) and beta-bridges (start of a strand; yellow). Input sequences for PSIPRED were 30-mer in length with the target proline (bold) sited centrally. To limit duplication, for sequences containing multiple target residues in close proximity (i.e., less than five residues apart), only one sequence corresponding to the N-terminal target proline is shown. Metazoan HIF sequences which support human PHD2 catalytic activity in vitro are included (Loenarz et al., 2011): dr, Danio rerio; bf, Branchiostoma floridae; sp, Strongylocentrotus purpurtas; mm, Mus musculus; nv, Nasonia vitripensis; ta, Trichoplax adhaerens. Italicised PDB codes indicate substrates crystalized in complex with a PHD; ‘-' denotes end of resolved structure

Genes (5): SPRY2, IKBKB, FOXO3, TP53, CEP192
Column: elife-46490-fig5-data1.docx-0-Substrate
Caption: Numerical data for 4-hydroxy[3H]proline assay represented in Figure 5

Genes (8): TRPA1, FLNA, CENPN, PDE4D, NDRG3, THRA, EEF2K, AKT1
Column: elife-46490-fig5-data1.docx-1-Substrate
Caption: Numerical data for 4-hydroxy[3H]proline assay represented in Figure 5

Genes (11): ACACB, TELO2, ACTB, ATF4, PKM, EPOR, SPRY2, THRA, MAPK6, ADRB2, TP53
Column: elife-46490-fig5-data1.docx-2-Substrate
Caption: Numerical data for 4-hydroxy[3H]proline assay represented in Figure 5

Paper: PMC6739866
